Paper: PMC12672373
Gene lists read by software from the paper's tables and supplementary files (Rummagene). Names were converted to human gene symbols, whatever the organism studied; row order is not kept.

Column: 41593_2025_2094_MOESM3_ESM.xlsx-1_4s2_vs_4s2G_astro_up-Unnamed_6
Genes (13): CAMK2A IRF2BPL POMC ANXA4 PPP1R16B JUND FTH1 ESR1 POLR3E ADAMTS1 RIMS1 HES5 RAPGEF4

Column: 41593_2025_2094_MOESM3_ESM.xlsx-3_4s2_vs_4s2G_oligo_up-Unnamed_6
Genes (29): DDAH1 CPE SPARCL1 SLC38A1 RAPGEF4 PYGB PTPRZ1 CELF4 PREX2 TUBB2A PPP2R2B SLC4A4 SHANK1 UNC13C GABRA2 ECE1 VCL GPRASP2 ATP1B2 GRIA2 ESR1 CAMK2N1 CAMK2A TRAK1 NR2F1 NRCAM ACSL6 NTRK2 ZEB1

Column: 41593_2025_2094_MOESM3_ESM.xlsx-4_4s2_vs_4s2G_oligo_down-Unnamed_6
Genes (41): SLC6A1 JADE2 CDKN1A FZD7 MKNK2 LDHB PDGFRL KDM6B SGK1 ST8SIA3 DCLRE1B ENC1 POLR3E HNMT MGLL AZIN1 SESN1 FARS2 PLA2G3 PDGFC SAT1 HTRA1 ENO1 MAN2B1 PARP12 LPAR6 GABRR2 SACK1D PER1 SH2B2 PDXK LPCAT2 NFKBIA RHOJ SH3RF1 PMEPA1 NHERF1 PLEKHF1 LRRC8A BCAT1 GLI2

Column: 41593_2025_2094_MOESM3_ESM.xlsx-5_4s2_vs_4s2G_micro_up-Unnamed_6
Genes (30): BEX3 DDT PRKAR1B UTRN ESR1 RAPGEF4 SLC25A4 RIDA CERS4 NIPA1 CAMK2A COX8A KCNJ10 CCR6 POLR3E UNC13C CALM3 PSPH MAP2 SLC7A1 SLC1A2 CPE SHANK1 HMGN3 PHACTR1 PPFIBP1 GCSH CELF4 ARL4A ASRGL1

Column: 41593_2025_2094_MOESM3_ESM.xlsx-6_4s2_vs_4s2G_micro_down-Unnamed_6
Genes (14): DCLRE1B JDP2 NOB1 EPS8L1 FGFBP3 CCND3 KLRD1 NHERF1 SULT1A1 IL6 EDN1 ZBTB16 SLC20A2 NOTCH4

Column: 41593_2025_2094_MOESM3_ESM.xlsx-7_4s2_vs_4s2G_endo_up-Unnamed_6
Genes (15): ASRGL1 SHTN1 ACSL3 ESR1 HCN2 FTH1 POLR3E DHCR7 VSIR GRHPR PDLIM2 SEC11C SLC1A2 NADK2 GBP4

Column: 41593_2025_2094_MOESM3_ESM.xlsx-9_4s2_vs_4s2A_astro_up-Unnamed_6
Genes (17): YWHAH NUDT4 HSP90AA1 TMSB4X CELF4 CNP GAD2 JOSD2 FTH1 CTTNBP2NL SMAD7 DUSP3 ANK3 RAPGEF4 ASPA POMC CAMK2A

Column: 41593_2025_2094_MOESM3_ESM.xlsx-10_4s2_vs_4s2A_astro_down-Unnamed_7
Genes (15): SHFL PCSK5 SLC24A4 KCNS3 HR TLR2 CYB5R1 IGFBP4 SYT10 CYP26B1 CX3CL1 SLC43A3 REEP4 EDN1 STK32A

Column: 41593_2025_2094_MOESM3_ESM.xlsx-11_4s2_vs_4s2A_oligo_up-Unnamed_6
Genes (30): CLU NTRK2 AQP4 CPE SERPINE2 RAPGEF4 VAMP8 PTPRZ1 GABRB1 PYGB GPX1 NRCAM SLC4A4 TUBB2A VCL PREX2 NR2F1 GRIA2 DGKB GABRA2 ATP1B2 CELF4 PPP2R2B ZEB1 PLA2G7 CAMK2N1 DDAH1 ACSL6 ECE1 UNC13C

Column: 41593_2025_2094_MOESM3_ESM.xlsx-12_4s2_vs_4s2A_oligo_down-Unnamed_7
Genes (7): DNAAF4 ARHGAP15 PLAU NHERF1 ST8SIA3 ENO2 CDKN1A

Column: 41593_2025_2094_MOESM3_ESM.xlsx-13_4s2_vs_4s2A_micro_up-Unnamed_6
Genes (45): SVIP SLC25A4 UTRN IDI1 PLA2G7 SASH1 GABRB1 CAMK2A DIO2 MSMO1 CELF4 BSG PRKAR1B ATP1A2 RAPGEF4 TTYH1 RORB GRHPR SLC1A2 PRNP PSAT1 PTPRZ1 ASRGL1 TRPS1 SHANK1 NRXN1 KIF1B GCSH UNC13C ENAH PHACTR1 PSPH RIDA KCNJ10 THRA NDUFA5 PHLPP1 SLC4A4 SLC6A1 CPE TIMP3 MAP2 NTRK2 NFIB NEDD4

Column: 41593_2025_2094_MOESM3_ESM.xlsx-14_4s2_vs_4s2A_micro_down-Unnamed_7
Genes (8): CR2 EPS8L1 EDN1 MGST3 CDK5RAP1 NDUFA3 MRPS28 TCIM

Column: 41593_2025_2094_MOESM3_ESM.xlsx-15_4s2_vs_4s2A_endo_up-Unnamed_6
Genes (10): SLC1A2 SLC4A4 ASRGL1 POLR3E SEC11C ABAT VSIR CPE PDLIM2 NADK2
